Paper: PMC11846780
Gene lists read by software from the paper's tables and supplementary files (Rummagene). Names were converted to human gene symbols, whatever the organism studied; row order is not kept.

Column: 10653_2025_2394_MOESM1_ESM.docx-1-; 10653_2025_2394_MOESM1_ESM.docx-2-Unnamed_1
Genes (15): PSMD1 RPS13 RPS15 RPS16 RPS17 RPS18 RPS19 RPS20 RPS21 RPS23 RPS24 RPS25 RPS26 RPS27 RPS5
